Source: Rummagene, which extracts columns of genes from supplementary tables. Genes are given as human symbols even where the study used another organism, and not in the table's order.

Genes (11): ACTB ENO1 HADHA HNRNPU HSD17B10 LDHB LYPLA1 PHB1 SLC25A5 SLC25A6 TUBA3C
Column: 42003_2025_Article_8684.nxml-Table_1-Gene_name

Genes (8): AK3 CKMT1B GSR SLC25A3 SLC25A5 SLC25A6 VDAC1 VDAC3
Column: 42003_2025_8684_MOESM1_ESM.pdf-11-Gene

Genes (51): ACAA2 APEX1 APRT CACYBP CLIC1 DDX39B ECH1 EIF4A2 ESD FASN GNAS GNB1 GNB2 H2AC12 HADHA HBA1 HBD HSPA1L HSPA2 HSPA6 KRT17 KRT26 KRT5 KRT6B KRT6C MSH2 NEFL NUTF2 OLA1 PGM1 PNMA2 PPP1CC PPP2CB PSAT1 PSME2 RBM39 RPL21 RPL29 RPL34 RPL35 RPS11 SHMT2 SKIC8 SLC45A4 TAGLN2 TPT1 TUBA1C TUBB1 TUBB4A UBE2L3 WDR1
Column: 42003_2025_8684_MOESM1_ESM.pdf-12-Gene; 42003_2025_8684_MOESM3_ESM.xlsx-Figure_4-54_proteins_exclusive_to_GlcSph_dataset

Genes (136): ACAT1 ACTN3 ALCAM ALYREF ARL3 ARPC3 ATP5ME ATP5PB ATP5PD ATP6V0C CALR CANX CCT8 CDC42 CDK1 CIRBP CLIC6 COX4I1 COX6A1 COX7A2 COX7C DDX39A DES DLD DNAJA1 EIF3B EIF3I EIF5A ELAVL4 ERH FH FLNA FUS GNAI1 H2AX H2AZ1 H2BC1 H2BC11 H2BC12L HADH HMGB1 HNRNPAB HNRNPDL HNRNPR HSD17B12 HSD17B4 HSPA4L HSPE1 ILF3 IMMT ITGB1 KRT7 LDHAL6B LRRC59 LYPLA2 MCM2 MCM4 MT-CO2 MYL12B MYL6 NACA NEDD8 NEFM NIPSNAP1 NME1 PA2G4 PABPC1 PAFAH1B3 PAICS PRDX3 PRMT1 PRXL2A PSMA2 PSMA4 PSMB1 PSMB2 PSMB4 PSMC3 PSMC4 PSMC5 PSMD3 PTBP2 PTDSS1 RAB11A RAB2A RAB35 RAB5C RAB6B RALY RBM3 RNPS1 RPL23A RPL24 RPL28 RPL37A RPLP1 RPN1 RPN2 RPS10 RPS14 RPS19 RPS26 RTN4 RUVBL1 SAR1A SEC61A1 SEPTIN6 SEPTIN9 SF3B6 SLC25A11 SLC25A13 SLC25A6 SNRPB2 SNU13 SRP9 SRSF2 SRSF3 SRSF9 SSB SSBP1 SSR4 STOML2 SYNCRIP TMED9 TMEM14C TMEM167A TMPO TPM3 TRA2A TUBB8 TUFM UBQLN1 UBQLN4 VDAC3 XRCC5 YKT6
Column: 42003_2025_8684_MOESM3_ESM.xlsx-Figure_4-137_proteins_exclusive_to_Lyso-Gb3_dataset

Paper: PMC12371010
